Paper: PMC7668098 (part 7 of 10)
Gene lists read by software from the paper's tables and supplementary files (Rummagene). Names were converted to human gene symbols, whatever the organism studied; row order is not kept.

Column: pnas.2011884117.sd10.xlsx-Ch_vs__Rh_DiffExpr__FC2_FDR05-Ch_DE_Glu
Genes (1732): EFR3A IRF2BP1 RXRA TUBB2A NPM2 CEACAM19 POLE4 SPCS1 RASSF2 PNMA8A RLIM HIPK4 ELMOD1 MYH11 CHN1 NT5E ECHDC2 REEP5 CHMP3 FCGBP SPATC1L RNF11 NAAA ELOF1 DCT GPSM1 TUBA1A NEFM MSANTD4 ALDH1L1 PI15 TF TAF6 OBSCN PDHA1 VARS2 TRPM2 KPNA2 SRP14 CHRNA4 LOXL2 PHYHIP SP9 ANKLE1 CNKSR1 CFAP299 RPL28 RCAN1 SNRPA CHGB TSHZ1 IKBKE MUC20 ZNF280A REC8 URI1 CTSZ SMIM10L2A GJC1 MKRN2OS TUFM SLC6A13 MAPK8IP2 TOX2 PPTC7 ADGRE5 FHIP2B YBEY GPR12 MCCC2 CCK PARP10 FAM162B PKNOX1 PSMB6 TSPAN13 GSPT2 DDIAS SRFBP1 CRELD2 H1-0 CCDC85A RTL8C KCNH6 GRB2 CAT MRFAP1 QRICH2 CTXN3 KXD1 TLE5 HMGB1 BEX5 IMPDH1 MRPL28 ARHGEF6 BEX1 FKBP2 UCHL5 TUBB GOLM1 SCRN3 ATP5F1D NOS2 PJA2 SPART DIRAS3 TMEM80 EMX1 NUP35 CREG2 CCDC110 CDH19 DLX6 BEX4 MTTP FAM161A CSPG4 ACTL6B NES NCR3LG1 DNAJA4 SLC25A4 PRKAR1A PPDPF TOX3 SAT1 JHY RGS14 GHITM DLEC1 PHKG1 DCK DNAJB9 WDR75 RPL36 CLHC1 MAT2B CIRSR SRI GAMT C1orf216 RNF208 NIBAN1 CARTPT NNAT MYH3 PARP12 YARS1 SOX2 PRKCD PIGBOS1 BSPRY SCNN1D PRMT8 RPF2 SYK S100A10 KNSTRN BPGM ZSWIM7 WDR82 BRICD5 ZIM2 BRMS1L FGF13 CPS1 SPDYE16 TMED9 GABRA5 PPP2CA SORT1 COTL1 COL7A1 HS2ST1 LRRK1 CFAP184 H4C6 IFNGR2 INCENP TAGLN3 TMSB10 ARL1 ARHGEF28 CD83 FNIP2 FAS TRO ZNF415 DHFR PGAM5 REV3L JADE3 ATIC TG TNS3 BOLA2B TRIM47 POLR3H SULT1A1 SCN11A TUBA1B CHEK1 ASAP3 JUP TMX4 AKR7A3 WIPF3 BTBD1 BAALC CREBL2 B4GAT1 THOC7 TPM4 APOL2 CCDC158 SNAPC5 WDR53 SPTAN1 ZFAND5 ISG15 NOLC1 EEF1E1 WDR73 PPARGC1A MINAR1 STAT4 GM2A GPX4 TMEM141 EAF2 HGFAC SH3BP5 BAG4 COMMD2 MRPL33 SH2D1B AOX1 COL28A1 EEF1A1 PCSK4 MAP3K20 DSTN TOLLIP OTUD1 PTPN22 ZBED5 POPDC3 KCNN4 THSD4 LSM8 GRSF1 CYBC1 CRYGS SPAG17 VPS4A TMEM160 ZNF552 NUCB1 CDKN3 H2AX KIF24 CCDC137 CCNB1IP1 ABCB8 ATF3 CD300A MRPS27 ANKRD7 MRPL11 MRPS18C MT-ND1 CD163L1 BAG3 CCDC32 RAB1B CISD1 ARL6IP1 HEMK2 SLC17A8 PEG10 SKI PEA15 EDNRA DSE DDAH1 CEP128 PICK1 MAPRE3 CCDC68 EYS MAPK12 NPFFR2 HPCAL1 RPL31 NEFL CALN1 GLTP GAS2L3 BAAT ITGA8 KCTD19 TMEM35A MIPOL1 SEM1 ZBTB7B WARS1 ENOX2 THBS1 GFOD1 TCEAL2 IGSF1 PRR36 LAMTOR5 COA5 PTGES3 BEX3 TPI1 ADM AKAP12 TTLL6 SDHD GUSB PTH1R PGK1 NIPSNAP3B SLC6A12 PPL ZNF746 KBTBD11 METTL24 ARHGAP19 USP27X RNF32 FAM185A TMEM234 PWWP3B ARMC5 RAB3C C18orf21 TPRG1L TBC1D17 GAD1 POLD2 PXN NOX4 MOB3A KIF15 BCO2 CDCA7 TGM1 TMEM47 CFH MSL1 TM2D3 DKK3 KCTD2 CBS BUD31 XKR8 CYP2C8 ANO1 DCAF13 CLTB HELB OLR1 PITPNB PCDHGC3 TSPYL4 FBXO2 AXDND1 CDKN2D NMU YWHAH DNAAF1 ACOT2 KAT5 ABCG8 AHSA1 RPL18A BRME1 GANC SHD NUCKS1 SPRYD3 POU3F4 CEL TMEM232 RELN PCNT TRIM22 RASGRF2 TRAPPC5 LMCD1 OARD1 ASB2 ZNF469 ARX UCP3 SCRG1 RASD2 PTK7 GABARAPL1 PYGL DENND3 ZNF362 CAP1 EDIL3 ETS1 IER5L NPAS1 ECEL1 TUBB2B PKP2 CCDC81 NSL1 HPSE RNF175 SIRT3 ADAP2 COPRS KIF11 RPS23 ACRV1 UGP2 TBL1X TCFL5 SACK1H PKM KCTD4 BTG1 C1QL1 GRK3 PIK3CG RBMS3 RPL39L NDUFB4 FAM181B FAAP20 DNAH14 KIF3C ASS1 UPP1 MTFR1 HYOU1 RGS16 UBE2I MNMIP1 SH2B2 POR FSIP2 PRNP IFI16 SOHLH1 KCNIP1 NDE1 ATP6AP2 IGFBP4 STYXL1 KCNA4 PKD1L1 SLC38A11 C6orf47 NAALADL1 CFL2 KLF13 CX3CL1 FEZ2 RAB11B CSTPP1 PHLDA3 GNG2 TBCA STX7 PAQR4 IFIT1 POLE3 PARP16 ARHGEF15 EFCAB6 ALDH1B1 HMGB3 CNIH2 KREMEN1 PRELID1 NEFH STARD8 POSTN THAP8 TSR2 DUSP8 LRIG2 RIMBP3C TMEM50B LRRC8C PPP1R21 C18orf54 CUBN KLC1 MTAP SERPINF1 HEBP2 FAM107A SERP2 DNALI1 SVBP NDUFB5 HOMER2 CCZ1B FBXW12 CIB2 ZNF273 PURA RNF220 VPS25 CCDC146 CCDC80 ABCC12 MTSS2 PSMB3 DHX37 EPB41L4A CLCN1 CHGA C1orf115 ADAT1 DISP3 CASQ1 RBM8A GPC5 DDX49 ING5 GOLGA7B LRRN1 DYNLT3 HAUS5 EHD2 HPCA SMPD4 TMED2 EHHADH DGUOK CKS2 RFK NDUFA5 C2orf92 HMGCLL1 STOML1 CASP7 PLCXD3 C5 LTBP3 GAS2 UBC ABTB2 DDX19A PSMG2 SPAG7 PLD1 GPX3 COX7A2 PFKL GPR55 MKKS PPP1R1A TRIM25 CYP1B1 SUMO2 HEXIM1 ZER1 COIL GLIS1 DNAJB6 DIPK1A LRRC23 CPLANE2 MTX3 ST8SIA3 KIF26B PARP15 DRAXIN BTD ITGA2B NUDT2 CALM2 ATP6V1H ZNF714 CPNE7 CCL4L2 PDZRN3 GPHRB SEC22B SLC30A10 SYCP2L AHCY CROCC HLA-F BCAR3 ERAL1 ERAP1 MKNK1 IMPG2 STMN4 HCN2 DNAJB14 KRABD1 TMEM14C NOSIP CPLX2 ADAMTS9 COL5A2 APOB PHPT1 GARIN1A IZUMO4 LMO3 PEF1 ART3 THBS4 CLIP3 FXYD6 POM121C PERP CHRM1 SLIT2 SCNN1G SP140 UBE2Z MYO15B SKAP2 LIMA1 HEATR4 UPK3B PRPS1 SDF4 DBP HEXIM2 RNF212 MCTP2 IL13RA2 PGAM1 ISCA1 RRBP1 NOL3 GAD2 LMF2 UBE2R2 HSPB8 SLFN11 MYO3B GMFB APC2 PTGES2 RIBC2 NEDD9 RFNG NYNRIN SLC6A1 OSGEPL1 ACOT7 MIEN1 ZNF365 LIPG PTGFR GATD1 ENOSF1 NGF PSMD10 OTULINL ZNF30 MRPL45 NOMO3 WNT2B TIMELESS NHERF2 CYB561 PSME2 GAA PSPH H1-10 B4GALT6 ZNF524 PDK2 IFIH1 PPIF AKR7A2 RGMB CEBPD LYZL4 STXBP6 UNG NAP1L3 HLA-C DOCK5 TPPP SERTM1 GNG3 CAMK1G GLDC CMSS1 PET117 TAF13 GNMT TBC1D13 CD96 SEC14L4 CCDC14 HSF2BP KLF5 TAF7 NR2C2AP NUP42 ATP6AP1 CALB1 MTSS1 TRIQK SCART1 UROS TRIM54 FLYWCH1 SNCB KMO RPAP2 FBLN2 THAP10 FNDC5 SYNE3 ACAP1 LIN52 DNAH7 GLT8D2 IQGAP2 NTPCR RORA YWHAG ENTPD3 CYP2E1 HRH3 GDF11 KHK ARHGEF26 MCHR1 HMGA1 TSPAN4 SPATA2 SLA SIRPB1 PILRA PARP14 SALL1 MAP1LC3B PINX1 PHB2 WRAP73 SLC2A14 CECR2 SMS PREPL EIF4A3 MESP1 DTYMK VOPP1 EIF3CL SHF EXOSC7 GSDMB RET MBOAT7 EFHD2 GATM TSR3 FBXO44 CD274 KLHL21 E2F1 VAPB ENPEP UQCRH PKD2L1 ROR2 UBE2L6 LRFN5 CRLF1 SNCA WIPI1 HMGCS1 KCNJ16 ARPC4 ADGRA3 MAP7D3 KCNJ9 PODXL SYT2 TRAP1 IK ADHFE1 FSIP1 GMPPA PCMT1 GSTO1 PAFAH1B2 SORBS3 PLAAT5 LRRFIP2 ELAVL3 HHIPL2 HABP4 EIF1AX LMO4 ZNF585B PBX3 TMEM44 DNAJC5G NXPH1 ITGB8 XRRA1 MEOX2 GGNBP2 TNN PRKAA2 TRIM35 CYP1A1 MTBP SKOR1 TRAF1 FAP PINK1 CCDC85B ADAM20 FBXL16 MON1B CHRDL1 MYL12B IRAG2 C19orf12 MMS22L BOC POMP PDE6B TMEM182 LRRC56 KIRREL1 STOM STMN1 PRLHR LTA4H TUSC1 PEG3 WASF3 PGRMC1 CALCOCO1 MRPS35 EIF5A2 HIGD2A TAF9B CCDC154 ZNF622 SCARA5 ADCY7 NRGN RGN PRDX1 DNAAF11 CA11 VTI1B UQCRB FADS6 CFAP161 ARLN MORF4L1 PRCP ZNF594 IL17RC ZNF260 WHRN MYLK4 NUDT4 BMERB1 SLC7A5 RAD18 SNX3 HUNK DMRTC1 KITLG RAD21 TAS2R31 DESI1 CCDC125 HSD11B1L GRAMD2B EEPD1 CCT5 DACT1 TIGD6 BANK1 ANGPT1 CCDC86 SPMIP6 DUSP19 MOBP MED22 ADGRF5 S100A6 MYC ATF7 COL5A3 MAN1B1 ARF1 GPRIN3 ODF2 ZNF543 TSNARE1 PPARG C3orf80 ATP6V1F PRRT4 STK36 EIF5A LYSMD2 KLRD1 PODN TEKT2 CADM4 GLUD1 SLC27A3 RRP36 ATP6V1C2 TNNT3 VDAC1 C1orf162 AMDHD1 SAXO4 SYT17 CDC123 MAPK6 INSM1 STMN2 ZMAT2 UROC1 STS CCNDBP1 FOXRED2 CAPN13 DDRGK1 HSPA1L COG3 PELI3 CD226 APOD ZBTB7A MPND PMVK PLAC8L1 TSPYL6 ZNF786 RAB10 SBDS PARP3 BRD3OS MCM3 WNT5B PSD4 HAGH PARP2 EIF4B SAMD9 SLC26A8 NDUFB9 FAM50B COL2A1 LRRIQ4 ATG12 CREB3L1 SRPK2 HSDL1 MYO10 BRF1 TMA7 TXN TLK2 EOLA2 H2BC5 MXRA7 GPN1 EIF2AK1 PDXP MCHR2 ANKRD37 HDDC2 BEX2 RNF34 GOLT1B ANP32E CDKN2B NR1H3 IPO5 PPP1R1B NFYC C6orf163 SNAP25 OR2M7 YWHAB SERPINF2 CAPN1 TPBG TEX26 GOLGA8B PPP3CA C2CD4C H1-4 C19orf25 RAB7B GTF3C5 SUZ12 STEAP1 ARK2C MMP15 ZNF41 CNDP2 SYNPO2 ZNF680 KBTBD2 SLITRK4 LIG1 PTGDR NOAZFP ABRACL RFX8 PARP9 JAK1 FICD SEMA6A MRFAP1L1 CES5A RPS27 OR2M4 GSTK1 MTUS1 FAM217B MIDEAS PARD6G HPRT1 SSRP1 AMER3 ATP12A DUS1L RACK1 FRA10AC1 ZNF66 ACAD9 DNAH1 PISD PTMA GEMIN8 POU5F1 RTF2 HPCAL4 MRNIP CAP2 PACSIN2 NT5C SCNN1A HSD17B14 SELENOM PTMS MT-CO1 FGD5 LAMC3 RPS6KA2 RAB8A NPBWR1 MTHFS RILPL2 SLC35A3 PRELID2 KANK1 CRAT UBL4A CEBPZOS MOAP1 MYBPC1 PTPA LMF1 TAX1BP1 NDUFS6 CYCS COX4I1 FSTL1 CYTH1 MEIG1 ATP6V1D HSP90AB1 IL34 USP44 CRISPLD2 FTO PLSCR1 MMEL1 DDX60 USH2A ARID5A POPDC2 SH3BGRL SARDH DLX5 PCP4 AAMDC UBLCP1 CCDC43 ACAT2 CBLN2 DNASE1 AP2S1 BET1 NOG HES4 RCL1 ARPP19 PIF1 CANX CPOX SLC66A1 WNT3 SPMIP5 WDR31 PRKRIP1 SCOC SOX13 SERPINE1 RAB21 MED9 ACOT12 CLSPN CAB39 ATP5IF1 SKP1 NLRP3 GALNT8 NR5A1 PLCD1 PARK7 VSTM2A VSNL1 LNP1 SLC12A8 PWWP2B CCDC150 GOLT1A PTPN18 RCN1 HPS1 RSPO2 SHISA8 DLEU7 ZNF726 MSH4 NOD1 ARHGAP24 LEPR CBX4 PLCXD1 DNAH10 KCNQ4 NLRP14 KCNJ3 ST6GALNAC3 ACTG1 TRABD2A ACAA1 COA7 SP140L DNAJC15 DEPDC1 ZNF302 B4GALT5 RPL6 ADPRHL1 RTCA ZDHHC18 NTAQ1 PCNX4 SLC29A3 ACTR3C PAIP2 LRRIQ1 GNAO1 FAM20B CENPP HACD1 PPP1R9B RPL15 PIWIL4 KCNJ8 ZNF461 WBP2NL SNX10 IGFBP3 FHIP1A ANKRD16 TSC22D3 LSP1 DKK2 SLBP SPRY3 PLA2G4D UBXN10 NEB HK1 LRRC2 DHX34 SFRP1 RPS15 DDIT4 CACHD1 BASP1 PPP1CC CYB5B DEK RAB1A MYH7B MDH2 ACRBP GLUL ABHD17A AP2M1 RPL19 PPM1M CDR2 COX17 CKAP2 ZNF280B RPS25 PDGFRB THUMPD1 TERF2IP MYCN TRIM52 CCDC3 C6orf118 TIMM8B ZBBX LPIN3 AIFM3 SERPING1 NR2F2 GDF10 MYO18B DNAJB1 CYP3A43 SUB1 CRTAM DCLK3 ITPRID1 DPYSL2 MAP4 SLC27A2 TUBB4B MARCKS RECQL4 LIPH SQSTM1 RBM11 CEND1 PARPBP RP1 RPL39 GTPBP6 RTN4 ADI1 SOWAHA SPMIP4 SLC9A2 H4C4 OCIAD1 CFD TEX13A ZCCHC12 TMCC1 UBE2S ASAH1 TGFB2 ACTB SLC5A12 PPP3CB ASAH2B TMEM74B BIRC3 TOGARAM2 LYRM4 CDC25B MYO1E ANKDD1A RCCD1 CCL28 ITM2C LYPD6 CTSH IL11RA ADAMTS7 POP7 TRIM58 SPOUT1 TEDC2 ENDOV NR2F6 NDUFAF5 PNMA5 LIN7C ASIC4 C12orf43 ARFIP2 UBE2N LRP2 CYB5R3 MRPS30 LCN2 WSB2 PCBP1 MLH1 FZD6 ARL8B TIMM10B FGF5 FYRD1 NAP1L5 MATCAP1 NDFIP1 RPS7 SERF2 FAM174A INSIG1 TMEM50A PFDN2 FGFR2 EPCAM GSS WDR18 GNG4 SMIM12 ATP6V0E2 TGFBR3 TCF7L2 PRRX1 MXD3 BBLN LY6H ITGAX RNF10 CDH13 ENTPD6 LAMTOR4 COL14A1 LARP6 ATP2A3 MPG FANCL DNAL4 LRATD1 PCSK1N RNF187 TUBB4A CILP VAMP4 CCND3 MEGF6 PALLD DNPH1 FLNC TDRD9 RPAIN YWHAQ YEATS4 LDHA CILP2 BDH2 MAOB MOSMO DTX3 GSK3A ATP6V1A MYOM2 EID1 ERBB2 CSTB CACUL1 ARHGAP18 RPL18 NREP ZMYND19 OCM2 ZDHHC3 NFIX HARS1 VMA21 CTNNA1 RASSF4 ALS2CL PDPN NOB1 LRRC3 SMC1B POLE DRC9 DNER UBL5 GRID2IP RABGGTA IL16 BCAP31 MAX STAT6 ZIC1 COL18A1 MAEL PPEF2 GPM6A RHNO1 RAB6B DYNLL1 ODAD2 POMC SNX12 IDS LRTOMT NINL PKD1L3 TEX14 PTTG1IP RAB32 CCDC184 RNASEL PRR7 NDUFV1 CDHR1 ABTB1 EXOC6B DOCK11 PYROXD2 SPAAR CCDC6 PDXK PYGB CUZD1 QTRT1 MPO EPHX1 GIPC1 TIFA NDRG1 BDH1 ADGRG1 TMBIM6 HCN3 DRD2 BRD9 TSPAN2 CER1 RNF168 PTGR1 SUSD1 STK32A GSDME NBPF19 CROT COXFA4 PEX2 CASTOR2 MAPK1 ASPA KLHL14 ANXA7 TGM3 PGD GSPT1 AEN HLA-DPB1 BAD ARL4C CNGA4 PFKP AFAP1L2 CBX1 COMMD8 CES3 CHMP4B TRIOBP RAC1 GAP43 CMPK2 NGEF DACH2 TUNAR ELP5 GLDN NEXN PIK3R3 VEPH1 SERPINB6 RNASE1 TMIE YJEFN3 UBE2E1 HTATSF1 LHPP ONECUT1 OSGEP AVEN DDIT4L ARL2BP XKR9 TCEAL3 NSF HLA-B SYT11 SRP72 BUB3 UQCRQ FAM174B CDHR2 VILL LPXN RSAD1 COX7B CHAF1A LDHB TRIM37 PSMG3 NPHS1 HMGB2 GLT1D1 PHYHIPL HMCES GAPDH SRRM3 CRHR2 JPH3 SCHIP1 PAWR ZFPM2 RAB40A SUOX SNX30 MYBBP1A SMOC1 TRIM5 HOMER3 GNAZ SRP9 SPATA20 HMGN4 COPS7A RAB3A PHYKPL HAS1 CCR10 MSTN VSTM4 ANKRD45 SEC14L6 CNOT8 ZP3 MRPS23 SLC25A46 FGF17 PTGES VPS26A PTH2R ASIC3 IQCN NCDN COXFA4L2 DTX2 RGS8 ZNF791 GAS6 MSMO1 ELMO1 MRPL10 TSN SEMA5B ZNF780B SYNM TCEAL8 TP53I13 THAP11 ZCCHC18 HOOK2 YWHAZ RPL38 C21orf58 GABARAPL2 UNC5B SALL2 TCEAL5 TMEM9 PGM5 TAFA2 FAM110B FLOT1 PLEKHG4B BID FBXW5 PFN1 NCBP2 ARHGAP27 UBE3B ZRSR2 DMAC1 DDX60L CISD2 ABAT TBCCD1 ZC3H8 MTG1 TSPAN19 ARL4A ADGRA2 RBM27 CFAP44 SDSL NTSR1 TMEM240 CLEC2D RCAN2 CD63 ITPK1 GRINA IGF2BP3 FBXO25 CATSPERT HS1BP3 NAP1L2 NLRP1 NRSN2 TEAD4 CCDC102B CCDC175 C11orf58 UQCR10 CIAO1 PRKD2 ZNG1A RABEPK NIBAN2 FOXK1 ARHGAP35 ALDH9A1 ZSWIM9 MERTK HS3ST4 OPRK1 MAP1B SELPLG POLR2J ACSS1 PDK1 ARHGAP25 OST4 IQCH ARTN HSPB1 C10orf90 RRN3 WBP2 ATL1 CKMT2 SPIDR UAP1L1 IER5 FGFRL1 EEF2KMT CALY SOAT1 PTP4A3 CRYAB CDC34 SNRNP70 LNPEP MIS18BP1 STPG1 PELI2 HPGD DZIP1L CARD11 TMEM209 CBX7 LRRC20 ZNF396 NKAIN3 FBXL12 CALCRL DNAJC12 PLPPR3 TRPV1 YWHAE MYADM COX15 CCDC124 RAB40B DRAP1 SDC1 CALM1 ID2 COX6B1 SERP1 ASB8 TMEM200C RSPO1 ZNF155 FOXF2 OPTN PLS1 STX2 ATP6V1E2 AVIL CAPZA2 JUND AIFM2 CCDC152 ZNF772 SPIN4 PNMA2 TTC34 MX1 ZDHHC13 ZNF875 CRYZ CCDC126 OAS1 NDUFS5 SYF2 RAPGEF2

Column: pnas.2011884117.sd10.xlsx-Ch_vs__Rh_DiffExpr__FC2_FDR05-Rh_DE_Glu
Genes (1713): DCHS2 ZNF442 CFAP46 OVCH1 MYPN MOXD1 SPESP1 GRM7 SPATA1 COL11A1 PDZD7 MCOLN3 KCNMB2 HENMT1 GLI2 NUGGC HOMER1 ZBTB49 HECTD3 AFG1L TMCO4 SPPL2A RIIAD1 MAPK13 CDK15 AK8 PASK DHRS3 TRPM7 B4GALNT3 ZNF774 PJVK EXO5 ABCD4 TYW5 SYT6 STX8 SPHK1 CCL25 SLC22A15 TBL1Y STPG4 FKBP10 KLHL5 MED21 FANCE LVRN DCBLD1 FAM114A1 CDC25A TBC1D23 MTFR2 NUP155 REEP3 RHBDD3 REP15 AFG2A NPHP1 MYLK ZNF222 RPS6KL1 IRF6 PHLDB2 ANKHD1 TBCEL CFAP157 MXRA8 RABL6 UXS1 SIMC1 APRT NT5C2 MED24 FLI1 TTC19 PRMT2IP PDE10A C1D WDR93 SFXN4 SYTL1 LRCH1 PEX3 ADGRV1 ZNF546 ANGEL2 DRC8 BRAT1 INKA1 PTGS2 THEMIS2 CMTM1 PSME4 AOC3 ICE1 PAMR1 MYO5B ATL3 RCOR1 DDR2 ZNF395 QTGAL OTUD3 ZSCAN23 ZNF354B PCDHA13 KIAA0040 CERS2 CAPS MDM4 FGD3 BTG3 CDC20 NDUFB2 COL11A2 PARP4 ATP13A4 PTGS1 HJURP TTC31 LACC1 COQ9 ZNF571 CCDC83 TRNAU1AP VHL FBN2 KLHDC4 PCDHA1 CYP20A1 SLC35C1 SPEF1 GIMAP4 NSMAF LRRIQ3 FRYL CCNE2 ACER1 CCND1 ZNF14 THOC1 LIMD1 GXYLT1 KDR PRKAB1 SLC52A1 RHOXF1 FBXL13 FAAH2 SIDT2 ARAF KIF6 PTPN6 ZNF454 ZNF790 SMC5 NEK3 PLCD3 KRT17 CASS4 ARMH1 CLP1 MPV17L TM2D1 TYW2 CNNM3 CLCA2 SNX32 FAM228B SETD6 PAXX PLCB3 NPR1 ABCC10 CA4 CARD9 TIPARP AFG2B SCN7A SLC39A4 PAFAH2 SPAG1 TMPRSS7 SLC19A1 THBS3 TXNL4B CHI3L1 SNRPC RCC1 GSTM3 IGDCC4 RBL1 EIF2B2 LEMD1 ZNF586 RGS22 GINS1 TMEM86A ZNF776 CPQ USH1C ERG SLC31A2 COCH MYBPC3 TRIM6 RFXANK RSPH10B DHRS7B PTX4 WDR3 GEN1 SUPT20H RNF207 TSGA10 CYB5D1 ZNF491 RABL2B ST3GAL6 IL17RA EEF1AKMT1 CARD8 DTD2 METAP1D INPP5B DPH1 ANKRD30B USP40 UTY FBXO43 SSBP4 LPAR6 MEOX1 PEX12 MPEG1 MTRF1 IKBKG PLEKHH1 LTO1 KCNJ10 CPD CD8B B3GALT4 KCTD12 FAM53B CEMIP2 MTHFD2L VRK2 CERCAM CLGN ZNF530 GRID2 PIGP PAN2 ANXA3 FRK CCNT2 MED27 PGAM2 RTTN AKR1C1 NUDT13 BMP6 TP53INP1 ATAD2B PRKG1 C16orf96 CPEB1 RPS6KB2 ATP5ME CFAP418 TNC GLB1L FAM20A KIAA0825 NFKBIZ TRIM3 CIMAP2 CCDC66 PLEKHG1 ANTXR1 SLC9B2 PDE8A SLC9A5 EYA1 NAGLU SLC25A17 STMND1 VAT1 ADGRF3 TMEM116 ACSF3 CDKAL1 SUFU WLS HMGA2 COL12A1 FBXO8 SLC35D4 PHOSPHO2 MPP3 CMTM6 SMPD1 C6orf52 RNF213 TNNC1 FYB2 SMIM3 MED28 ANOS1 RSPH1 SPA17 JPT2 DCDC2B KIF14 INTS6L CHRNA10 HEATR6 RRAD COL13A1 ULK4 MKS1 ZFP36L2 TRIM72 NFE2L3 TM7SF2 ANO8 CFAP20DC HEPACAM2 SHISA3 SPATA19 AS3MT DYNC2I2 GAB3 LIN28B LIAS STK3 UVSSA LCN12 BEND4 SURF1 ITK MFN1 RIDA CCNJL MAT1A TOP1MT EPHA3 ATG10 COL19A1 DSN1 DCUN1D2 LIMS2 NFIA DOCK7 ZYX STIL ZNF691 COL8A1 ZFP90 MEMO1 C1S ARAP3 ZNF425 VSIG1 EXOC2 ZNF846 GPAM SBSN PIP5KL1 GFER GOLGA6C BLM NTAN1 NID1 ATP8B3 SLC19A2 LACTB2 ALPL ERN2 FLT3 PRIM2 WDR54 CARD6 SNRNP48 PARS2 SNAI2 MRPL39 NANP PARP11 RWDD2A PIK3CD KBTBD12 UCKL1 NRROS CC2D2B BBS9 CKAP2L P4HA3 AEBP1 CFAP92 FER1L5 MAB21L3 DHX35 PAPOLB SAAL1 TRPM6 ERICH6 MLLT10 SINHCAF ZNF107 OVOL1 OGG1 PAOX CDH26 COG2 IKZF2 KATNBL1 ARL10 VAV3 FASTKD4 DQX1 CEP104 PIGZ GCK MTMR12 PRSS16 SLC5A10 SLC25A30 SLC26A7 CFAP65 GEMIN4 NID2 ACKR3 MANEA NGDN DDA1 ITGA10 TNK1 PAG1 WRAP53 CC2D2A GALNT12 AGBL2 PLAUR RGMA SLC4A2 PIK3R5 PHF7 GPR137 CCDC127 NCAPH RPP40 TTLL3 TMEM17 HHATL RPLP2 FHOD1 YAP1 XYLB KLHL41 PPIC BFAR CDON AGPS DENND1B SH3D19 SLC22A14 MICALL2 ZNF81 SPDL1 ACTN1 SPAG4 LAMA4 OPLAH TCAP ANO2 APH1B RACGAP1 ETV4 NME9 LATS2 STK38 AMY2B GABRA6 SRR SLC35E2B PLEKHA5 AATF ZNF567 DDX59 POLI HSD17B7 ADAMTS16 SHISA2 DUSP18 FNDC1 OCIAD2 SLC66A3 MREG MRC2 RHBDF1 C21orf91 PLXNB3 FAM156A TYR C6orf141 INPP5A CTXND1 ERICH1 FIGNL2 TACC2 TNXB EPM2A CREB3L4 TXLNA LTBR EFEMP2 IRAK4 SWAP70 ZNF232 TAC3 WDR62 EFCAB3 ALOX15 ABCG2 EZH2 ABCA8 POLR3G DSG3 SUGCT SSC5D MUS81 LTB DAAM2 PGBD1 PCDHA12 MASP1 FGD2 NLRP2 FKTN CNPY3 SRSF6 IBA57 SPON1 CEP112 SLC46A3 RUFY2 REDIC1 TRDN LEKR1 EFCC1 ZFP37 EFHB ILDR2 SIGLEC1 ACSM3 CNOT10 RDH10 STK17A SIRT4 CYBA LSR PHKB TMEM82 ARL9 IL10RA PLK3 POLR1E GBP1 COQ10A CFI NEURL1 AHCTF1 STRADA HACL2 ACER2 FAM124B POMK RXFP1 CDK2 C1orf105 ANKRD23 ZNF556 SGMS2 SLC7A4 ANAPC10 DSG2 WRN DDX20 COQ2 ZNF57 CIMIP5 SPATA33 ARID3C USP9Y RCE1 PTCD2 TDRKH GTF3C2 MS4A14 ANKDD1B CDK6 ABCC2 NCKAP5L DNAH12 RBM44 TSEN54 HORMAD1 CYP2J2 MIXL1 HMBS SLC35D1 ERI1 CLEC10A AIM2 ZNF502 RASGRP3 AGTRAP CTSS FUCA1 EBI3 PTPRH CAPN12 NUBPL LAMB4 OPA3 CATIP BORCS7 TMEM67 MAP1LC3A PRSS41 DENND1C MBTD1 GPR61 NKD2 SIVA1 ABCD2 HSPBAP1 TMEM106C PCDHA9 SLC50A1 MTIF2 PNP LIMK2 TCAIM PAQR8 LLGL2 FNBP1L MYO5C ABCD1 RBM24 S1PR1 SETSIP RREB1 ANKRD33 RASA2 PQBP1 TMEM243 TMEM143 TRPM4 FBXW9 PGM3 VSIG10L PTCH1 ZNF311 LONRF1 SOX8 CDK12 PROP1 MYO7A DHODH SLC7A6 RNF5 MTERF4 BPIFC MVD MOSPD1 LOX FCRL5 ANGPTL6 BTN3A2 MOCOS SRPX2 SYPL2 ABCC4 TDRD15 TREML2 OSTC ABCB10 GIPR CCDC60 HTR4 IRF5 GOLGA6A ZNF627 THBS2 ADAM32 CDC14A EMB C15orf40 TCF3 ADAM17 CFP DUT PRDM6 ALG6 GABRQ RASGEF1C PTPRD NXT2 LARS2 MORC3 ECI1 OLFM4 ZWILCH ZNF518A CENPM ILK GBGT1 TRIM63 MMAA EBF4 LPCAT3 CCNH HMMR MRPL1 DCUN1D3 HAUS1 TPRX1 ARHGAP10 HPS5 PLEKHG7 CFAP58 MYOCD USP3 ZSCAN26 DYDC1 APBB1IP SLC2A6 TGFB1 GSTO2 TMTC4 AOPEP ZSWIM5 TATDN3 WNT7B ADAMTSL4 MYCBPAP ASRGL1 TMEM53 ARHGAP6 GHDC PNPLA4 WDSUB1 SEC23IP CCDC157 CCDC141 MYBPC2 CD247 FAM221B FBXW8 SLC13A3 FANCC GPR83 CYP39A1 ZNRD2 AHNAK2 SEC14L2 KMT5A CTSC CKMT1B ZNF669 GRM8 ZNF160 ZNF33A ABO NECTIN4 METTL4 MYO1A SDR42E1 VAX1 GRWD1 COQ4 UTF1 TCF24 PMFBP1 MDGA1 SLC26A6 PCDHA2 NAA16 SFT2D1 TMEM129 NKPD1 PHF11 RUNX2 PXMP2 NPIPB2 C10orf67 PAPSS2 DTHD1 SLC27A6 SLC25A28 ORAI1 ACP2 FN1 ACADL IL5 HCLS1 ATP5MC3 PPP1R35 SAYSD1 CBR3 CMC2 C19orf44 LRRCC1 CPLANE1 NPDC1 CSRP2 NUDT8 FLRT1 MGAM RRH TMCO6 DSC3 TRIM21 SLC40A1 LRRC69 UACA SRPK1 USE1 SLC2A5 BHMT2 CD4 DNAH8 ZNF800 STK10 MAPKAPK3 ITGA9 SLC6A7 GORASP1 FGF18 SNX7 FNTB ZBTB32 TGFBR1 ITGA11 HTR5A CALHM2 CD34 RASL11A HSD17B8 TMCC3 TNIP3 ZNRF2 PRPF6 DACT2 CFAP53 SYNC USP15 TMEM186 GBP6 MUC4 F10 TBC1D2B KLHL17 ANKZF1 TCEANC ADAM9 VIP GNPDA2 CHAC1 IQCJ-SCHIP1 STC2 SPATA6L TRRAP MANBA ADAM8 PPP6R2 DUS3L CRACR2A DCHS1 NLRP6 GKAP1 SLC9B1 COQ8B MRM1 VAV2 SLC37A2 WWC3 HAGHL MTMR6 CCDC88B RPS4Y1 DPY19L3 GRTP1 ZFP30 PGGHG DUSP11 AHNAK SLC7A2 RAB39B PACSIN3 HDAC6 CNGA3 SDR42E2 CEP162 TANGO6 FAM151B MISO1 ZFAND4 CYP4V2 PCK1 PHKA1 EMILIN2 LRRC53 CTSK KDM3A TCTN3 LRRC28 CEP78 PLVAP PRP4K SLC25A51 EPAS1 PHTF1 SUV39H2 SPON2 ZSCAN4 NPL ZNF18 VWDE MFSD8 ERI2 RPL9 SULF2 AGBL1 ADCY10 ZNF7 ACTL6A HAS3 CCDC17 PACRGL MCM2 IQCC SLC35G1 CMTM8 FUS PRKX TRAF3IP3 DNAJB5 CFAP210 SAMD5 TERB1 CIMIP6 CAPN14 FECH FIRRM FLNA ATP7B CRYBB2 MST1R E2F7 BEND5 BMP2K RBM19 SPAG6 PREB NDUFA12 SPINK5 CRIP3 MEPE SLC2A10 CA13 PEX6 HNRNPLL TSC2 PLEK SHKBP1 CATSPER2 KANK4 PGBD2 MTMR8 ZNF619 WSCD1 SLC5A8 RAI14 PRSS55 THYN1 FANCG THOC6 CENPC C1QTNF2 HSD17B6 BORA CHID1 ADSS1 ZNF224 RAMP1 UBXN1 KPTN TTC23L ZNF852 MMD2 PPFIBP2 VSTM5 KATNA1 IGLL1 ITGA2 ZFP69 KHDRBS2 MPZ CDC73 SLC16A4 C20orf96 STAB2 ZNF485 MDK NME3 CCDC170 CALCOCO2 C12orf56 MRPS25 ZBED8 CACNA1H SLC22A17 SERAC1 CFLAR PRSS22 CYP4X1 L3MBTL1 MIF4GD PIWIL1 DNAH2 ZNF181 CCM2L MXRA5 SLC22A13 ENTPD7 MTMR10 ROS1 COL24A1 SGK2 ANKMY2 SRRM5 SMPDL3A EFHC2 IL12RB2 PLGRKT MYO7B CENPK MIMS1 LIX1L TP73 CREB3L3 SEPSECS CEP89 KL SLC25A1 MYOF TLR10 SLC5A1 CD109 RHBDL1 ABHD14B POLQ CPSF1 LAMA1 LOXL3 ADGRF4 MIS18A KLHL1 RASSF1 CDCP1 GALNT6 SHC4 COL6A2 TRAF4 FAM241B PML RPP38 MEGF11 ACTN3 ERCC6L2 CDH23 KLK1 FAM227B CRLF3 EOGT PAEP MRPS21 TCEANC2 OVOL2 TUBG2 F7 RSRP1 SP100 TFR2 C8orf88 FAT2 FADS1 ZNF233 GSTM5 KCNG2 RBP3 SNTG2 CHML GRP AFAP1L1 MFSD11 RTP1 PIGX BRDT ALG11 ARL17A NUDT5 CCDC77 FANK1 ADAM18 TMEM135 IDI1 MBOAT2 RPL7A PAK6 PPIL6 ZNF235 AMIGO2 HERC6 RMND1 NLRP9 CFAP68 ORC5 AASDH ZNF85 MYO19 DCAF8 ZMYND12 ZNF596 UQCC5 IFFO1 COL15A1 GFUS FREM2 FOXM1 LRP2BP ZNF555 TTLL4 TNFRSF1B THUMPD2 TRIM59 PBX4 PRADC1 PDLIM5 PRTG FANCM CD300LD PECR DFFB KIF23 RELL2 HCRTR1 VPS16 HEATR3 ZNF83 SNCAIP ANKRD31 SERPINB8 AP3S2 PRSS21 SYCP3 TIGD7 CDKN1A OASL CORT ARNT RPGR GMNN MOB3C TEK TXLNG PSAT1 SPOCD1 CATSPERE BTN3A3 NIPAL4 SPRYD4 RECQL RPL17 NBEAL1 NEK10 TCP11 COP1 PPP2R1B TERF1 HDGFL1 NOTCH2 ZNF549 CTU1 NR1I2 CRABP2 EGLN3 MYOT ZNF391 ZNF572 PPT2 PLAAT1 KRT80 TTC38 CYP2A7 IMPACT ASL SWT1 MAP3K6 IFITM10 LASP1NB SRBD1 MOCS1 IHO1 WDHD1 CCDC159 LBR ABHD12B WNT9A TNS2 FKBP7 MTPAP NUDT12 FYCO1 C3orf52 RTKN2 MCCC1 STARD9 CPAP POFUT1 ZNF45 BBOF1 IQCF3 SOCS2 BEAN1 NAIP ST6GAL1 CACNA1F TEX15 TBC1D8B DIPK2B ST7L PSPC1 HYI CAPN11 TCN2 ADPRM SLC43A1 CLK1 CTU2 TNS1 SLC7A9 ZDHHC23 TTC21A ZIK1 PHLDB1 VWA3B NEK8 NECAP2 MCEE CBY1 ODF2L SNAP23 SLC47A1 SEC61A2 PTPRB LIPT1 RESP18 CSDC2 SHLD2 CEP70 TMEM171 CD37 NMRK1 HEPH MRPL42 CCNB3 C12orf57 ST8SIA2 TRAF5 ZNF132 TPP1 MPZL1 ZNF225 YDJC PKDCC KLF3 FCRLA LUC7L2 GLRX2 NOPCHAP1 ANKFN1 STAMBP IFT81 ALG8 CIBAR2 NBPF4 BTNL3 RPA3 ADRB2 ACVR2A GSTZ1 IRAK3 PLAG1 SLC25A35 PCGF3 IGFBP7 COL4A2 PDYN IL4I1 KCNK12 SURF2 TSPAN15 FCRL3 ZNF124 BRCA1 GATAD1 PLCD4 MSS51 VPS28 VANGL2 DAB2 SLC25A20 CHCHD4 ITFG2 DBNDD2 CCBE1 MSANTD2 MOV10L1 LITAF SERPINB13 ANKRD35 P2RY14 LY75 HLA-E LRRC43 TFEC SLC12A3 RGR TLR5 AKR1E2 MIPEP VNN2 PGM2 SRPK3 MPV17L2 HLA-DPA1 METTL16 RBM45 SIX4 TMEM87A SLX9 RIPK2 BTBD19 BNIP2 KANK2 GCGR CCDC97 DOP1A PCSK1 ARL6 RRAS B3GNT4 ASPM SNX31 SNRPG HMCN1 AVPR1A EMILIN1 KCNE2 HTR3A IFIT1B REST PLD4 FGF7 FGGY PAPLN ZNF345 GCH1 ITGA6 F3 PPIL3 CRYBG3 ZNF114 NFATC2 HRH2 CATSPERG USP36 ECT2 SLC1A3 AKAP19 TOPBP1 EFEMP1 SLC26A5 FAM53A CHRDL2 THAP6 ITPRIPL1 CXorf58 FOSL1 APAF1 CEP57L1 ALPK3 CARMIL2 TIMM10 ZNF239 CAV1 ADA HEMK1 CORO6 SGO1 XRCC4 CALML6 LCA5L ZNF559 SIGLEC9 RBM26 GPR3 DCX TNFRSF19 SNX18 CHAC2 NETO2 TC2N HECTD2 ITGAE LAMA3 HLX GGH TTC27 TPTE2 BMPR1B GASK1B CD101 METTL25B CCDC15 CEP85 NCR1 HACD4 ZNF510 TMEM202 ADAM15 NPAS4 CABP5 ALDH1A1 TNNT1 CDAN1 ATP4A ALG5 ATP6V1G1 DNAH3 TRHR KLHL32 TGFA POP5 LAD1 IER2 HEPHL1 NRIP2 CFAP57 MTHFD2 DNAJB13 TENT5A EVA1C CFAP126 VPS13B SAMD15 FAM78B ATRAID AXL ZNF219 ODAD3 CD58 NANOG C1R METTL21A PSMG4 SHBG NAALAD2 PFKFB4 MTERF1 TSACC ZNF804B DDR1 USP28 ARSD CACNG6 CPSF3 ERP27 NR1I3 COL25A1 ARSL ZNF19 PDGFA MAFG PSMA6 PMP2 PLB1 KLHDC8A SRD5A2 ZNF493 TEP1 EDEM2 VIM ZXDA RIOX2 UBA7 IL1RAPL2 ATG9B TUBD1 HTRA2 PPEF1 ZNF420 TTC16 COX18 GPBAR1 SLFN5 FAM111A EXOSC8 MATN2 SLC35B3 ENDOU APPL2 DEPDC1B CAVIN4 CAST ZNF300 KCNJ1 DEUP1 CACNA1S NSUN4 GREM1 IFT88 SLC25A24 UQCC3 FUOM C2orf76 TEDC1 RMDN3 DSC2 PROM1 BHMT ZNF335 BMP1 LY6G5C INPPL1 DNAAF8 RFC3 LRGUK CCDC122 CHUK RPIA GUCY2D OXCT2 IL18BP BTG4 IFI27 CRISPLD1 SLC17A4 EFNA1 LAMA2 LPAR2 PTPN9 HSPG2 SLC26A1 PIK3AP1 SCGN DYRK4 LDLR ZUP1 CFAP74 CTNNAL1 EPSTI1 CCT6B CCPG1 IFRD2 CCDC178 MAPDA PIP AJUBA NPY1R ZNF445 ACTR5 GK ANKMY1 CD53 COX6C CD276 DNAI7 MTX1 PGPEP1 EIF2AK3 AIRE FAIM EME1 APBA3 PIGA CTCFL AGK LURAP1 IVNS1ABP URB2 ZNF599 FRG1 CSPP1 PUS10 C5orf34 FER EIF4E1B FUCA2 SNX11 ADAMTS15 PRCD DECR2 TBX15 WFIKKN1 MEST CCNG1 ZNF429 ZNF605 HMGN2 B4GALNT4 MAPK15 BST1 PRDM5 FMOD ZNF782 SPMIP7 MOB4 ZFP2 SRSF7 CINP RPL22 DPH6 ZNF227 PLCG2 ZFYVE16 LAMB2 ADGRG6 PLN SAMD10 PIK3C2G FAH ADRA1B CARD19 ATP2A1 TCIRG1 JAML GNA14 ARAP2 GMIP FOXP3 NT5DC2 SHISA7 RRP9 TTC6 PRSS12 PID1 PDSS1 ZNF200 PGAP1 NSUN6 ERMAP SIPA1 C17orf67 ZNF527 PLA2G4C BBS10 CSTF2 STYK1 STKLD1 CETN3 HDX SCPEP1 RBKS ZNF607 TRMT61B MRPS5 ALS2 HNRNPDL ARSJ C12orf42 RPL24 PCBP4 RWDD3 GARIN2 SENP2 PALD1 CFAP43 SLF2 GNB3 DECR1 PLK1 ZNF836 RAD9A CNTN6 ADAMTS12 PLA2G4A TWF2 ADAMTSL3 TMBIM1 CEACAM1 CRTC3 ZNF554 CMKLR1 WIPF1 IFNA6 VEGFD COL23A1
